Gene lists read by software from the paper's tables and supplementary files (Rummagene). Names were converted to human gene symbols, whatever the organism studied; row order is not kept.

Genes (181): ZNF219 NUPR1 TRAF1 IMMP1L SNPH LRP11 PPFIA4 IQANK1 SYTL3 RENBP DDAH2 PADI3 ICOSLG PLA1A RRAD ATF1 HMGN1 H2BC12 PPIB ISG15 LAT2 PLAAT2 PAG1 PSMC5 TMEM154 NUDT8 PHEX OASL SYT11 STC1 MAF1 FOXO4 ISG20 H2BC9 RDH5 RABL2A CEND1 RFXANK PCDH12 ANKRD1 CDH16 RPL10 BTN2A2 H2BC11 CAV1 PMEL SLC26A9 TMT1A FAXDC2 NOTCH2 BARX1 ECM1 PSMG3 MYH15 SRPX2 MYBPC3 TUBE1 EPS8L3 KIR2DL3 IL7R GSTP1 GAL SLC12A8 CFB ATG9B OTOF IGFBP1 CIZ1 PRKACA PRDX2 SLC45A1 SPINK1 TCAF2 TRIB2 ALOXE3 KIR3DL1 H2BC5 H2AC6 TRPV3 LYPD5 MYO18B IL2RG ADGRF4 SPAG4 MORN2 PIWIL2 ITGAX H2AC17 GAGE12H NECTIN4 PEMT UQCC3 TTLL6 CDH17 CREB3L1 GCNT3 CEACAM1 IGDCC4 SLC11A1 H3C4 TVP23A SMIM24 HHIPL2 DACT2 CA9 RBIS XDH AGT KLK1 KIR2DS4 DHRS2 DMAC1 SPOCK1 INHBA ENG XXYLT1 PRMT6 PRPF40B H2AC7 H1-2 RAET1E SAMD9L ARNT2 DDC ATF3 TMEM9B ANKRD30BL NAP1L5 C8orf33 ACVRL1 HDAC9 DMBT1 GOLGA7B KIR2DL1 XKR8 PDZK1 COL28A1 NCF2 FOLR2 CGN TRPV2 TXNRD3 DDIT3 IFI44 GEM PLCD4 IFIT2 USH1C GIPR GPR35 XPO7 FOXL2 PPP1R14C IGFBP3 MUC17 H3C8 BMF PAEP EVI2B TNS1 ODAD3 RORC F3 MICOS13 SULT1A3 ANAPC11 AKNAD1 SLC7A7 PMP2 STX11 CEMIP PTPN1 TRB SBSN GPR143 SLC1A7 PRKG1 AOX1 MX2 YJU2 CPLX1
Column: CTM2-11-e316-s002.xlsx-Table_S6-Supplementary_Table_6_The_significant_differentially_expressed_genes_identified_by_RNA-Sequencing_after_silencing_FAM83H-AS1_in_A549_cells
Caption: Supporting Information  Click here for additional data file

Genes (258): TXLNA CLIP1 MTMR12 SPPL2A USP33 RAB8B RPL24 NES FSTL3 FOXK1 PRDX2 MTA3 NOLC1 MYO18A ARL6IP6 GUSB SF1 NFKBIB ANKRD27 MSN MUC1 RAB10 CHCHD5 DDX5 TXNL1 PHPT1 LSG1 CD55 CLPB F3 UHRF1 HUWE1 CUX1 LPCAT1 PTGES TMEM106B PKP3 PTPN1 HMGCS1 CASP4 POLR2D ARHGEF5 FAM50A DMXL2 TARS1 COG1 AP2M1 ELMO3 KNSTRN IGSF3 CENPF TIPIN G3BP2 POLR2G CDCA7L UAP1L1 DBT GOSR1 ADRM1 MAZ MXRA7 CALM1 HSPA5 JAK1 PTRH1 C3 PTAR1 ZSWIM8 STEAP3 SCD5 DDAH2 AP3M1 WDR74 NUTF2 FANCD2 CSNK1G1 PAK4 SDC4 NUP50 FAM91A1 RAB14 PLA2G4A STAT2 OGFR TPM4 IDH1 SUCLG2 DAPK3 RIOK3 CDK5RAP1 CDC37 ERGIC2 HELLS PPP1CC PPP6R1 DUSP1 GLTP NMD3 ENSA BAZ1A KBTBD4 GALNT7 SNX17 AMPD2 XPO7 GNG12 HSDL2 PSMC3IP AK3 CENPB STRBP MOCS2 ZNF592 URGCP NHERF2 TTC33 MVP CCN1 UBE2R2 DDX28 SYNM PHLDA2 MAP1S ADAM9 PXN FHL3 TMF1 ITGAV ECHDC1 DUSP9 SERINC3 TBC1D23 DROSHA ANLN API5 CNBP SERPINB8 GOLGA2 PCNP RALGPS2 SCD HACD2 KDM2A WDR54 LAMA2 CALD1 ZNF622 YOD1 TGOLN2 TK1 LIMCH1 TOMM22 PPIB GNL2 HAUS4 CTNNAL1 SPTY2D1 ENG KPNA3 TIA1 TWF1 ANKRD52 TRIOBP SPC24 CENPH TNRC6B UBE2C CGGBP1 HEXIM1 KIAA0930 PTBP2 MATR3 NUP93 RPS6KA4 BCL2L1 ITGA3 AGAP3 ARFGAP1 DDX47 SYNRG SNRPE VDAC1 TIMM50 PTTG2 TREX1 NT5DC1 TOR1AIP1 STAT3 SRP14 HMGN1 HECTD1 TNNC1 BCAP29 ADCY9 AAMP SUGP1 KIAA2013 ADAM15 OAS1 CCDC32 TRIAP1 GOLIM4 SORT1 MAP4K3 PUDP CBFB KPNA6 SEPTIN8 GANAB ATP2B4 SLC33A1 PRTFDC1 UBE3A PANK2 RRM2 ATM ATAT1 SERPINB1 TMEM245 CD46 TACC3 MTSS2 PGK2 YAP1 APPL2 TNFSF9 PRC1 TBC1D10B AP3S2 TYMS FN3K ACADM GDI1 GTPBP4 SRP9 WDR76 VDAC2 LUZP1 EIF1AD P4HA2 RBMS1 SOD2 PLIN4 CUL4B ETNK1 GLOD4 KIF18B GNPDA1 CEP131 WBP4 DICER1 CASP7 GNL3L KIF20A NAGA PHF5A WAC TPX2
Column: CTM2-11-e316-s002.xlsx-Table_S7-Unnamed_5
Caption: Supporting Information  Click here for additional data file

Paper: PMC7882096
